Gene lists read by software from the paper's tables and supplementary files (Rummagene). Names were converted to human gene symbols, whatever the organism studied; row order is not kept.

Genes (9): HGF, MDM2, MMP2, MMP9, MTSS1, NME4, RPSA, TGFB1, VEGFA
Column: ijms-26-09291.nxml-Table_1-Gene

Paper: PMC12525351
